Gene lists read by software from the paper's tables and supplementary files (Rummagene). Names were converted to human gene symbols, whatever the organism studied; row order is not kept.

Genes (20): COX4I2, MFN1, NDUFA9, TFAM, GAPDH, PIGBOS1, MFN2, PUSL1, ADIPOQ, COX4I1, MRPL24, MAP1LC3A, MIEF1, MTERF4, UQCRC2, PINK1, OXA1L, OPA1, RHOT1, CAT
Column: 12964_2021_Article_772.nxml--Gene
Caption: Expression levels of targeted genes (Table **1**)  Sequence of primers used in qPCRPPARγADIPOQLepSREBP-1cSOD1 (Cu/Zn SOD)SOD2 (Mn SOD)CATPPARGC1βOXA1LMRPL24MTERF4PUSL1TFAMNDUFA9UQCRC2COX4I1COX4I2PIGBOS1MIEF1PINK1PARKINMFN1MFN2FisMIRO1OPA1DRP1LC3BeclinLamp2GAPDH

Paper: PMC8565043
